Paper: PMC9858726
Source: Rummagene, which extracts columns of genes from supplementary tables. Genes are given as human symbols even where the study used another organism, and not in the table's order.

Column: ijerph-20-00913.nxml--Cell_Type
Caption: analyze the correlation between the expression levels of HAMP and the representative immune markers (**Table 1**)  Correlation analysis for HAMP and the marker genes of immune cells in TIMERCorCD8+ T cellCD8BT cell (general)CD3ECD2B cellCD79AMonocyteCD115 (CSF1R)TAMCD68IL10M1 MacrophageIRF5COX2 (PTGS2)M2 MacrophageVSIG4MS4A4ANeutrophilsCD11b (ITGAM)CCR7Natural killer cellKIR2DL3KIR2DL4KIR3DL1KIR3DL2KIR3DL3KIR2DS4
Genes (17): MS4A4A, VSIG4, KIR2DS4, KIR2DL4, KIR3DL2, CD68, KIR2DL3, IL10, CD3E, IRF5, CD8B, CD2, STIM1, CD79A, KIR3DL1, CCR7, KIR3DL3
